Paper: PMC7251672
Source: Rummagene, which extracts columns of genes from supplementary tables. Genes are given as human symbols even where the study used another organism, and not in the table's order.

Column: 13287_2020_1729_MOESM7_ESM.docx-0-Gene_name
Caption: enriched for the differentially expressed genes (DEGs) between KO and WT cells. Among the 1**7**  Additional file 7: Table S4. Genes related to embryonic germ layers from RNA-seq
Genes (32): KLF8, ZFHX3, PRDM14, TBXT, ARID5B, FOXP1, LEFTY1, ALCAM, FGF4, SOX9, SOX7, MEIS2, CASZ1, TFAP2C, TAL1, SOX2, KLF6, GATA6, GSC, GATA3, EOMES, OLFM1, MAF, PAX3, TBX3, MEF2C, TFAP2A, ZIC2, SALL1, GATA4, GATA2, PKNOX2

Column: 13287_2020_1729_MOESM6_ESM.docx-0-Naïve
Caption: enriched for the differentially expressed genes (DEGs) between KO and WT cells. Among the 174**6**  Additional file 6: Table S3. Pluripotency genes from RNA-seq
Genes (18): DPPA5, LEFTY2, NODAL, TFCP2L1, UTF1, DNMT3L, KLF4, KLF5, DPPA2, ZFP42, IL6ST, GDF3, DPPA3, CRIPTO, ESRRB, TBX3, PRDM14, SOX15

Column: 13287_2020_1729_MOESM6_ESM.docx-0-Primed
Caption: enriched for the differentially expressed genes (DEGs) between KO and WT cells. Among the 174**6**  Additional file 6: Table S3. Pluripotency genes from RNA-seq
Genes (12): DNMT3B, SOX11, DUSP6, OTX2, THY1, SFRP2, ZIC2, POU3F1, SALL2, ZIC5, NODAL, FGF2
